Paper: PMC8220970
Source: Rummagene, which extracts columns of genes from supplementary tables. Genes are given as human symbols even where the study used another organism, and not in the table's order.

Column: fphar-12-688386.nxml--Gene
Caption: loci suggestive for an association with ASM response (<5 × 10–6) as shown in **Table 2**  Top genome-wide association study results (p < 5 × 10–6) for ASM responder statusTMEM17—SUMF1PDE1CCSMD1TRIM9C8orf34SP140PBX3GRIN3A--
Genes (9): C8orf34 CSMD1 GRIN3A PBX3 PDE1C SP140 SUMF1 TMEM17 TRIM9
